Paper: PMC5321608
Source: Rummagene, which extracts columns of genes from supplementary tables. Genes are given as human symbols even where the study used another organism, and not in the table's order.

Column: v1.xml-Table_2-Unnamed_0
Genes (20): BAD, CACNA2D2, CACNA2D3, CCNB1, CNTFR, EFNA5, FLNC, GNA11, GNG7, GRIA3, H3C10, HSPA2, ITGA2, LIFR, MAP2K4, PRKACA, RASA4, RASGRP2, RXRG, SETBP1

Column: v1.xml-Table_3-Unnamed_0
Genes (20): APC, COL11A1, COMP, FGF14, GHR, GNAQ, GNG7, GRIN2A, HPGD, INHBA, KIT, KLF4, LIFR, MCM7, RFC3, RNF43, RXRG, SFRP4, SOCS2, VEGFA
